Paper: PMC12655612 (part 4 of 4)
Source: Rummagene, which extracts columns of genes from supplementary tables. Genes are given as human symbols even where the study used another organism, and not in the table's order.

Column: NIHMS2113393-supplement-Data_S7.xlsx-Supplementary_Data_7-Unnamed_28
Genes (5): CD99 CST3 PPY RPS4Y1 TSPAN8

Column: NIHMS2113393-supplement-Data_S7.xlsx-Supplementary_Data_7-Unnamed_35
Genes (215): ABCC3 ABHD2 ACTB ACTG1 ACTN1 ADAR ADH1C AKR1C2 AKR1C3 ANKRD36C ANXA4 APLP2 APP ATF3 ATF6B ATP5IF1 ATP5MC3 ATP5MG ATRX BBC3 BMP2 BPTF BSG CALD1 CALR CAPN2 CAV2 CCNI CCNL1 CD24 CD47 CD81 CDC42 CDC42EP1 CDK2AP1 CES1 CFH CFLAR CLDN4 CLU CNOT9 COX6C COX7A2 COX7C CSRNP1 CTDNEP1 CTNNB1 CTSD CYP3A5 DDT DDX17 DDX5 DDX60 DHRS7 DNAJA1 DUSP1 DUSP5 EEF1G EGR1 ELF2 ERBB3 ERRFI1 ETFB FAM3C FAU FMNL2 FOS FOXP1 FTL GCG GCNT3 GNAS GOLM1 GRN H2AJ H3-3B HACD3 HDAC2 HLA-E HNRNPA2B1 HSP90AA1 HSP90B1 HSPA5 IAPP INS IRF1 IRF2BP2 IRF7 IRF9 ITM2B JUN KLF6 LAPTM4A LGALS3BP LPP LSR LY6E MAFF MARCKSL1 MCL1 MIDN MLXIP MRPL33 MRPS24 MT-ND6 MX1 MYH9 MYRF NCOA7 NDUFA1 NDUFB4 NDUFS5 NFKBIA NFKBIZ NPNT NUDT14 OAS1 OCLN P4HA2 PARK7 PARP9 PATZ1 PDIA4 PDIA6 PDLIM1 PDLIM3 PDPR PERP PEX6 PGK1 PKM PKP4 PLOD3 PLSCR1 PML POLR2J3 PPDPF PPP1CA PPP1R15A PPY PTP4A2 PTPRK RAB3IP RAP2B RARRES2 RBM15B RBM39 RHOA RHOB RING1 RNF149 RPL14 RPL15 RPL19 RPL21 RPL22 RPL27 RPL27A RPL3 RPL30 RPL34 RPL9 RPLP1 RPN2 RPS13 RPS14 RPS18 RPS2 RPS23 RPS26 RPS27A RPS3 RPS4X RPS4Y1 RPS9 SAMHD1 SERPINA3 SERPING1 SFPQ SH3YL1 SLC12A2 SLC25A6 SLC44A4 SMIM24 SP100 SPATS2L SPINT2 SST SYNGR1 TAP1 TENT5A TGOLN2 TIA1 TICAM1 TM4SF4 TMED2 TNFAIP3 TOMM20 TOR1A TRIB1 TRIM56 TRIOBP TUSC3 UBC UPK3BL1 UQCRB USP9Y VPS37B WSB1 XBP1 YWHAH ZBTB20 ZC3H12A ZFP36L1 ZNF292

Column: NIHMS2113393-supplement-Data_S7.xlsx-Supplementary_Data_7-Unnamed_42
Genes (8): CAV1 CYP26B1 F2RL3 NDUFS5 NUTF2 PPY RPL27A RPS4Y1

Column: NIHMS2113393-supplement-Data_S7.xlsx-Supplementary_Data_7-Unnamed_49
Genes (17): B2M CST3 EDIL3 GREM1 HLA-A IAPP LY6H RPL18A RPL28 RPL37A RPL6 RPL8 RPS24 RPS25 RPS5 SMIM24 SUCNR1

Column: NIHMS2113393-supplement-Data_S7.xlsx-Supplementary_Data_7-Unnamed_56
Genes (129): AKR1B1 APP ARSI ATP5MC3 AXL B2M BARX1 C11orf96 C1S CEBPB CFD COPS9 CTDNEP1 DDX3Y DHRS3 EEF1B2 EEF1G EGR1 FAU FGF2 FKBP11 FTL HLA-B IAPP ID3 IER3 IGFBP7 IL32 ITGBL1 JUN JUND KANK4 LDHA LIF MGP MT-CO3 MT-ND1 NACA NDUFS5 NFIC NFKBIA NME2 NUPR1 OLFML2B PFKFB3 PKM PPDPF PPIB PPY PRELP PRRX2 PTGDR PTP4A2 RELB RNASEH2C RNASEK RPL10 RPL10A RPL11 RPL12 RPL13 RPL13A RPL14 RPL15 RPL17 RPL18 RPL18A RPL19 RPL21 RPL22 RPL23A RPL24 RPL26 RPL27 RPL27A RPL29 RPL3 RPL30 RPL32 RPL34 RPL35 RPL35A RPL36A RPL37A RPL38 RPL41 RPL6 RPL7 RPL7A RPL9 RPLP1 RPLP2 RPS12 RPS13 RPS14 RPS15 RPS15A RPS16 RPS17 RPS18 RPS2 RPS23 RPS24 RPS26 RPS27A RPS3A RPS4X RPS4Y1 RPS6 RPS7 RPS8 RPS9 SCARA3 SERF2 SFRP2 SLC39A14 SOD2 SPTBN1 SQLE SQSTM1 SUB1 SUSD6 TAGLN2 TPI1 TPM2 UBA52 UQCRB VEGFA WTAP

Column: NIHMS2113393-supplement-Data_S7.xlsx-Supplementary_Data_7-Unnamed_63
Genes (81): ACP5 ADA2 ADORA3 BEX3 BHLHE40 BTF3 C3AR1 CCL3 CCL3L1 CCNI CD300A CD52 CD68 CD74 CD84 CD86 CLEC7A CPVL CSF1R CSF3R CTSC DDX3Y EEF1A1 EIF1AY EVI2A EVI2B FCER1G FCGR1A FCGR2B FPR3 FUCA1 GCG GM2A GPR183 HAVCR2 HCK HLA-DMA HLA-DMB HLA-DPA1 HLA-DPB1 HLA-DQA1 HLA-DQB1 HLA-DRA HLA-DRB1 INS JDP2 LAMB2 LGMN LILRB2 LILRB4 LRRC25 LY86 MPEG1 MSR1 MT-CO1 MT-CO2 MT-CYB NCKAP1L NINJ1 NPC2 OLR1 PLEK PPY PRAM1 QPRT RNASE6 RNASET2 RPS4Y1 S100A4 S100A6 S100A8 SDC3 SELENOP SLA SST TMEM176A TMEM176B TNFSF13B TPT1 TREM2 ZFP36

Column: NIHMS2113393-supplement-Data_S7.xlsx-Supplementary_Data_7-Unnamed_70
Genes (43): ATF3 CFAP68 CPNE3 DDX60 EEF1A1 FOS FOSB GP2 H3-3A IFI27 IFI35 IFI44 IFI44L IFI6 IFIT1 IFIT2 IFIT3 INS IRF7 ISG15 LTB LY6E MX1 NRG4 OAS1 OAS3 PCBP2 PDGFA PPDPF RPL13A RPL15 RPL23 RPL27A RPL4 RPL7 RPL9 RPS11 RPS16 RPS20 SATB1 SLC39A5 TPT1 VMP1

Column: NIHMS2113393-supplement-Data_S7.xlsx-Supplementary_Data_7-Unnamed_77
Genes (7): C1R FTH1 GJA4 MYADM PDE4C RELB SOD2

Column: NIHMS2113393-supplement-Data_S7.xlsx-Supplementary_Data_7-Unnamed_84
Genes (720): A1CF ABAT ABCA1 ABCD3 ABHD14B ABHD15 ABLIM1 ADGRG1 ADGRG2 ADH5 AGPAT1 ALKBH7 AMACR AOPEP APLP2 APOL6 AQP3 ARAP1 ARFGEF3 ARHGEF10L ARL1 ARPC1B ARPC3 ARPP19 ARRDC4 ARX ASPH ASS1 ATP1B1 ATP2A3 ATP5MC1 ATP5MC3 ATP5MF ATP5MK ATP5PD ATP5PO ATP6V1D BACE1 BBLN BCAT2 BCKDHA BEX1 BEX3 BEX5 BIRC3 BMERB1 BNIP3L BOLA3 BRI3 BRWD1 BTG2 BTG3 BUD23 BZW1 C2CD4A C2CD4B C8orf76 CACFD1 CACNA1A CALM1 CALR CAMK2D CAMK2N1 CASTOR2 CBX6 CCNI CD14 CD164 CD44 CD63 CD81 CD82 CDC42EP3 CDC42SE2 CDK10 CDK6 CDKN1C CEBPD CELF3 CERS4 CFC1 CFL2 CHCHD2 CHCHD7 CHGA CIAO2B CIB1 CIRBP CITED2 CKB CKLF CLDN7 CLIC1 CLIP4 CLU CMIP CMTM8 CNIH2 CNNM3 CNPY2 COBL COPE COPS2 COQ8A CORO7 COX14 COX17 COX20 COX5A COX7A1 COX7A2 COX7B COXFA4L3 CPE CPEB4 CPNE3 CREBRF CRELD2 CRH CRYBA2 CSDE1 CSRNP3 CST3 CTSB CTSD CTSF CTSZ CUTA CXXC4 CYCS DACH1 DAD1 DAP DBI DCUN1D4 DDOST DDX17 DEPP1 DNAJC10 DNAJC12 DNAJC15 DOP1B DPM3 DPP7 DPYSL2 DSP DTX3L DUSP1 DYNLL2 DYNLT1 DZIP3 EEF1A1 EEF1E1 EEF1G EEF2 EGR1 EHHADH EIF4A2 EIF4B EIF4EBP2 ELAPOR1 ELF3 ELOC ENO2 EPB41L4B EPHX1 EPHX2 ERBB3 ERO1A ETFB ETFDH ETV1 EVA1A EXOSC7 F10 FAM174B FAP FAU FBXL4 FCGRT FGFR4 FLNB FLOT1 FNDC3B FNIP2 FOS FOSB FOXA2 FOXP4 FRRS1L FTCD FTL FXR1 FXYD2 FXYD3 GADD45G GAMT GAPDH GC GCH1 GCNT1 GDE1 GGA2 GIPR GIT1 GLRX GLS GLUL GNAI1 GNAS GNAZ GNG10 GNG5 GNL3 GPX4 GRAMD2B GRINA GRSF1 GSDMD GSS GSTO1 GSTO2 GSTP1 GTF2I GTF3A GTF3C6 GYG1 H1-2 H2AJ H3-3A H3-3B HACD3 HCFC1R1 HDGF HEPACAM2 HERPUD1 HIGD1A HINT1 HLA-A HLA-B HLA-E HMGB1 HMGB3 HMGCS2 HMGN1 HNF4A HNRNPA1 HNRNPC HNRNPH1 HNRNPU HOPX HSBP1 HSD17B11 HSD17B12 HSF4 HSP90AA1 HSP90B1 HSPA5 HSPE1 ID1 IDS IER3 IFI27L2 IFT57 IGF1R IGFBP2 IGIP IL1R1 IL6ST INHBA INS INSR IQSEC1 IQSEC3 IRF1 IRF2BP2 IRF6 IRF9 IRX2 ITGA1 ITGB1 ITPR1 JAK1 JPT1 JUND KAT2B KCNH2 KCNH6 KCNJ3 KCNK1 KCNK16 KCNK17 KCNMB2 KIF12 KIF13A KLHDC2 KLHL24 KLHL42 KRT10 KRT18 KRTCAP2 LAMB1 LAMP1 LAMP2 LAPTM4B LBH LDHA LDLR LDLRAP1 LENG8 LETMD1 LGALSL LPGAT1 LRP10 LRP11 LTBP3 MAF MAFB MAGT1 MAN1A1 MANF MAP1B MAP1LC3A MAP2 MAP3K13 MARCKS MDH2 MEIS2 MGST3 MICOS10 MIDN MIF MLXIPL MOB1B MORN2 MRLN MRPL13 MT-ATP6 MT-ND2 MT-ND3 MT-ND4 MT-ND4L MTMR7 MTURN MTUS1 MUC13 MVP MXI1 MYDGF MYL12A MYO1B N4BP2L2 NAA20 NACA NAMPT NAPG NAPRT NAXE NCOA7 NDRG1 NDUFA1 NDUFA12 NDUFA13 NDUFA8 NDUFA9 NDUFAB1 NDUFB1 NDUFB2 NDUFB3 NDUFB4 NDUFC2 NDUFV2 NEURL1 NEUROD1 NFIA NFKBIA NFU1 NHERF1 NHLRC2 NHP2 NICOL1 NISCH NKX2-2 NME1 NME2 NNMT NOL4 NONO NOP53 NPAS4 NPC2 NPDC1 NPM1 NR4A1 NR4A2 NRCAM NRXN1 NTPCR NUCB2 NUCKS1 NUDT22 OCRL ODC1 OST4 OSTC PABPC1 PABPN1 PAK3 PAM PAPSS2 PARK7 PARP1 PARP9 PARVB PBDC1 PCBP2 PCDH17 PCGF5 PCSK1N PCYOX1 PDCD5 PDIA4 PDIA6 PDK3 PDLIM2 PDXP PDZD2 PDZK1 PEBP1 PELI3 PEMT PER3 PFDN2 PFDN5 PFKP PFN1 PFN2 PGR PGRMC1 PGRMC2 PHB1 PI4KB PIAS1 PIK3R2 PLA2G4C PLAAT4 PLCE1 PLEKHA1 PLIN2 PLIN3 PLOD2 PLP2 PLSCR1 PMM1 POGZ POMP POPDC3 PPA1 PPIB PPIF PPM1A PPP1CB PPP1R14B PPP1R3E PPP2CB PPP2R2B PPP6R2 PPY PRDX4 PRDX5 PRELID1 PRKCE PRXL2A PSAP PSMA3 PSMA6 PSMA7 PSMB10 PSMB3 PSMB6 PSMB8 PSME1 PSME2 PTEN PTGES2 PTP4A3 PTPRF PTPRN2 PXN R3HDM4 RAB26 RAB3B RAB3GAP2 RABGAP1L RABL6 RAP1A RAP1GAP RASA4 RASD1 RASGRF1 RASSF5 REEP3 REG1A RETREG2 RETREG3 RGS4 RGS9 RHEB RIMBP2 RIN2 RNASEK RNF213 ROGDI RORA RPA3 RPL11 RPL13A RPL14 RPL17 RPL18 RPL21 RPL22 RPL23 RPL24 RPL26 RPL27A RPL29 RPL3 RPL30 RPL34 RPL36 RPL37 RPL38 RPL39 RPL4 RPL6 RPL7 RPL8 RPL9 RPLP0 RPLP2 RPN2 RPS10 RPS11 RPS13 RPS14 RPS15A RPS16 RPS2 RPS21 RPS23 RPS25 RPS27 RPS27A RPS28 RPS29 RPS3 RPS3A RPS6KA3 RRAS S100A10 S100A11 SAMD5 SAT2 SCD SCG2 SCG3 SCG5 SCGB2A1 SCGN SDC2 SDF2L1 SEC11C SEC14L1 SEC61B SEC61G SELENOK SEMA3E SERF2 SERINC1 SERPINB1 SERPINE2 SETD3 SGK3 SGPP2 SGSM1 SH3BGRL3 SH3GL2 SHISAL2B SIL1 SIPA1L3 SLC16A9 SLC22A17 SLC25A1 SLC25A25 SLC25A36 SLC25A5 SLC29A4 SLC30A8 SLC35F3 SLC36A4 SLC7A2 SLC7A8 SMARCA2 SMIM24 SMOC1 SNRPA1 SNRPB SNRPD1 SNRPG SNX3 SOCS1 SOD2 SORBS3 SOWAHA SPCS1 SPP1 SPPL2A SPRED3 SQSTM1 SREBF1 SRI SRP14 SRSF7 SSR3 SSR4 SST SSTR3 ST13 ST18 STAG2 STAP2 STAT1 STAT3 STIM2 STMN2 STX3 SYNPO TAOK1 TAPBP TBL1XR1 TCEAL2 TCEAL3 TENT4B TESC TFRC TIMM10 TIMP1 TKT TLCD4 TM4SF4 TMBIM4 TMCO1 TMED10 TMED3 TMED8 TMED9 TMEM147 TMEM176B TMEM258 TMEM35B TMEM45B TMEM50A TMEM86B TMOD1 TMSB10 TMSB4X TMX4 TNFSF10 TOLLIP TOMM7 TPD52 TPM3 TPT1 TSC22D3 TSPAN13 TSPAN33 TSPYL1 TTR TUBA1A TUBA1B TUBB TUBB4B TUSC3 TXN UBA52 UBL3 UBXN1 UBXN4 UCHL1 UCHL3 UQCRQ USF2 USH1C UTP3 VAMP2 VEGFA VEGFB VGF VIL1 VIM VLDLR VMA22 VMP1 VWA1 WASL WDR59 WEE1 WFS1 WNT4 WWC1 XBP1 XRN1 YBX1 YWHAH ZKSCAN1 ZMIZ1 ZNF358 ZNF483 ZYG11B

Column: NIHMS2113393-supplement-Data_S7.xlsx-Supplementary_Data_7-Unnamed_91
Genes (400): ABCC8 ABHD14A ADCYAP1 ADH5 AIG1 AKAIN1 AKT1 ALDH1A1 ALDOA ANP32E ANXA2 ANXA5 AOPEP APBB2 APLP1 APP ARF5 ARHGEF9 ARID5B ARL1 ARL16 ARL6IP4 ASB9 ASCL2 ATP1B3 ATP5F1D ATP5F1E ATP6AP1 ATP6V0B ATP6V0C ATP6V0E2 ATRAID B4GAT1 BACE1 BAG1 BCAT2 BEX3 BLOC1S2 BSCL2 BZW1 C1GALT1C1 C2CD4A C2CD4B CACNA1A CADPS CALM1 CALM2 CALR CALY CAMK2N1 CASR CD24 CD320 CD55 CD63 CD72 CD81 CD99 CDKN1A CEBPD CELF4 CHGA CHMP3 CHPF CHST9 CIROZ CKB CLIC1 COMT COX5B COX7A1 COX7B COX8A COXFA4 COXFA4L3 CPD CREB3L2 CST3 CUTA CYB561 CYB5R1 DAD1 DDR1 DEPP1 DHRS2 DLGAP4 DNAJB9 DNAJC12 DNAJC3 DNASE2 DPP6 DPYSL2 DTD1 DUSP15 EBPL ECEL1 ECHS1 EDIL3 EEF1A1 EEF1A2 EEF1G EEF2 EHBP1L1 EID1 EIF3E EIF4A2 ELAPOR1 EMC7 EPB41L4B EPHX1 EPRS1 ERO1B ERP29 ESYT1 EXOSC6 FAM174A FAM3C FFAR1 FGF14 FKBP2 FRRS1L FTH1 FXYD6 G6PC2 GAD2 GAMT GFPT1 GJD2 GLUL GMCL1 GNAS GNG5 GNL3 GNPTG GOLGA2 GPAA1 GRK3 GSTP1 H2AC6 H2AZ1 H3-3A HACL2 HADH HAGH HAX1 HDDC3 HINT2 HLA-A HLA-C HLTF HNRNPA1 HNRNPH1 HOOK1 HOPX HSPA1A HSPA1B ID3 IER3 IFI27L1 IFI6 IFIT1 IGF1R IGFBP7 INA INS INSM1 ISCU ITFG1 ITM2B ITM2C JUNB KCNH2 KCNJ6 KCNK16 KCNK17 KCNMB2 KDELR1 KIF1A KIF5C KLHL42 LARGE2 LGI2 LIN7B LRP11 LRPAP1 LRRC24 LRRC75A LYSMD2 MADD MAFA MAFB MAGED2 MAGEH1 MAP1LC3A MAP7D1 MCEE MDH2 METRN MIF MLXIPL MPV17 MRLN MT-CO3 MT-ND3 MTERF4 MXRA7 MYH14 MYL12A MYL12B MYL6 MZT2B NCOA3 NFASC NIPSNAP3A NKX2-2 NKX6-1 NMRK1 NOL4 NPDC1 NPM2 NPTN NRCAM NSG1 NUAK1 NUDT4 NUDT9 OAZ1 OLFM2 P3H3 P4HTM PAGR1 PAPSS2 PCMT1 PCP4 PCSK1N PDE4DIP PDE8B PEBP1 PFDN2 PFKFB2 PGRMC1 PIGP PIN1 PJA2 PLCB4 PNMA1 PNMA2 PPA1 PPDPF PPL PPP1CB PPP1R1A PRDX4 PRDX5 PRMT2 PRSS23 PRXL2A PSAP PSMB4 PSMF1 PTGES3 PTPRN PTPRN2 QPCT RAB12 RABAC1 RABL6 RASGRF1 RCN1 RGS9 RNF187 ROBO2 RPL10A RPL13A RPL15 RPL17 RPL18 RPL21 RPL23 RPL23A RPL27 RPL27A RPL30 RPL31 RPL35 RPL36AL RPL37A RPL38 RPL4 RPL7 RPL9 RPS11 RPS14 RPS16 RPS2 RPS3A RPS6 RPSA RTF2 RTN1 RTN3 RTN4 S100A6 SAMD1 SAT1 SCD5 SCG2 SCG3 SCG5 SCGB2A1 SCGN SDC2 SDF2 SDHAF1 SERINC1 SERPINB6 SGPP2 SH3BGRL SHISAL2B SKP1 SLC22A17 SLC29A1 SLC30A8 SLC35F5 SLC37A4 SLC39A7 SMAD9 SMIM30 SMPDL3A SNAP25 SNRPG SOD1 SREBF1 SSR4 SST ST3GAL5 STAT3 STMN1 STMN2 SUCO SURF2 SYNE2 SYP TAGLN2 TAGLN3 TARS1 TBCC TBL1X TCEA1 TECR TENT5A TENT5C TERF2IP TIMP2 TLE5 TM9SF2 TMBIM6 TMED4 TMEM14C TMEM238 TMEM37 TMEM59 TMOD1 TMSB4X TMX4 TNFRSF12A TPT1 TRAPPC5 TRIQK TSPAN1 TSPAN13 TSPAN2 TSPAN7 TSPYL1 TSPYL4 TSR3 TUBA1A TUBA1C TUBB4B TXNDC15 UBA52 UBB UBC UCHL1 UQCRB USF2 VEGFA VMP1 VWA5B2 WDR6 WFS1 WSCD2 XBP1 XPOT YIPF3 YPEL3 YWHAE YWHAH ZFP36L2 ZNF483

Column: NIHMS2113393-supplement-Data_S7.xlsx-Supplementary_Data_7-Unnamed_105
Genes (276): ABCC3 ACTR2 ADAR ALDH1A1 ANPEP ANXA4 APLP2 APOL1 APP AQP1 ARF5 ARL6IP1 ASAH1 ATP1A1 ATP1B1 ATP2B4 ATP5F1C ATP5MC1 ATP5MC2 ATP5MC3 ATP5MJ ATP8B1 B2M BICC1 BST2 BTBD7 C12orf75 CAPN12 CAPS CAT CCDC14 CCL2 CD24 CD44 CD46 CERS2 CFAP221 CFI CFTR CHCHD10 CIB1 CLCN3 CMPK2 COA1 COL18A1 COX6A1 COX6B1 COX6C COX8A COXFA4 CTSH CX3CL1 CXCL8 CYB5A CYS1 DDIT4 DDX60 DDX60L DMAC1 DNAJA1 DST DSTN DTX3L EGR1 EIF2AK2 ENPP5 EPSTI1 ERBB3 ETV7 FAM171A1 FARP1 FAT1 FBP1 FILIP1L FLRT2 FOS FOSB GALNT1 GATM GBP1 GCG GJB1 GMPR GSTA1 GSTM4 GTF2H5 H3-3A HADHB HELZ2 HERC5 HERC6 HES1 HLA-B HLA-E HLA-F HMGB1 HMGN3 HNRNPH1 HSBP1L1 HSPB8 ICAM1 IER2 IFI16 IFI27 IFI35 IFI44 IFI44L IFI6 IFIH1 IFIT1 IFIT2 IFIT3 IFIT5 IFITM2 IFITM3 IL32 IMPA2 INS INSR IQGAP2 IRF2BP2 IRF7 IRF9 ISG15 ISG20 JUN KCNJ16 KRT10 LAMB2 LAP3 LAPTM4B LGALS9 LGMN LPP LRRC75B LY6E LYSMD2 MAGI1 MAOA MAP3K21 MAP4 MBOAT1 MDH1 MGST2 MPC1 MRTFB MT1M MT2A MX1 NAALADL2 NDUFA13 NDUFA2 NDUFB3 NDUFS1 NFIA NFIB NFKBIZ NMI NNT NT5C3A NUB1 NUCKS1 NUPR1 OAS1 OAS3 OASL PABPN1 PARD6B PARP12 PARP14 PARP9 PBX1 PCBP2 PDE3A PDE5A PLAAT4 PLSCR1 PML PNPT1 POLR2B PPA1 PPDPF PPIA PPP1R1B PRDX2 PROM2 PRR15L PRSS22 PSMA6 PSMB10 PSMB8 PSMB9 PSME1 PSME2 PTPRF RAMP1 RBCK1 RERG RIGI RNF114 RNF213 RPL4 RPL9 RPN2 RPS16 RPS2 RPS3A RPSA RTP4 SAMD9 SAMD9L SAMHD1 SCNN1A SCP2 SERPINA6 SFRP5 SH3YL1 SHFL SLC15A1 SLC16A7 SLC20A2 SLC3A1 SLC40A1 SLC4A4 SOD2 SOD3 SORBS2 SP100 SP110 SPP1 SPTBN1 STAT1 STMP1 SUMF2 SUSD6 SYPL1 TACC1 TAP1 TAP2 TM4SF1 TMA7 TMEM140 TMEM14B TMEM14C TMEM256 TMSB4X TNFAIP2 TNFSF10 TOMM6 TOR1AIP2 TRIM14 TRIM22 TRIM25 TSPAN3 TSPAN8 TTN TTR TXNIP TYMP UBD UBE2L6 UGT2A3 UNC93B1 UNG UQCR10 UQCRB VMP1 VTCN1 WARS1 WSB1 YWHAE ZFAND5 ZFP36 ZNF704 ZNF83 ZNFX1

Column: NIHMS2113393-supplement-Data_S7.xlsx-Supplementary_Data_7-Unnamed_112
Genes (22): ADGRL4 ARAP3 ECSCR ESM1 EXOC3L2 F2RL3 FLT1 HLA-A IL3RA KANK3 KDR LYL1 MMRN2 NKX2-3 P2RY6 PTPRB RBP5 RHOJ S1PR1 SH3RF3 SOX18 TMSB4X

Column: NIHMS2113393-supplement-Data_S7.xlsx-Supplementary_Data_7-Unnamed_119
Genes (192): ABCC9 ADGRG1 AQP3 ARPC1B ARPC3 ARX ATP2A3 ATP5F1E ATP5MF ATP6V0E1 B2M BAIAP3 BBLN BCAM BMERB1 BTG2 C11orf96 C6orf89 CALY CARHSP1 CEBPD CHGA CHGB CHURC1 CIRBP CLIC1 CMTM8 COX14 COX6A2 COX7A2 COX7B CST3 CTSB CUX1 DDT DHRS2 DNAJC12 DPYSL3 DYNLT1 ELF3 EMC10 ENO1 EPB41L5 F10 FAM117A FLOT1 FMN2 FOXP4 FXYD2 G6PC2 GADD45G GAPDH GCG GCNT1 GJD2 GNAS GNG5 GTF3A H3-3A HINT1 HLA-B HSBP1 HSP90AA1 HTATIP2 ID1 ID4 IER3 IL13RA1 IL6ST INS IRF9 ISG15 ITM2C JUNB KCNJ3 KCTD12 KRT8 LAMTOR2 LAPTM4B LGI2 LIMS1 LRP10 LY6E MAP1B MDFIC MIA2 MIDN MIF MRLN MT-ND3 MUC13 MYL12B MYOM1 NAMPT NBEAL2 NCOA7 NDUFA13 NDUFA6 NDUFB1 NDUFV2 NFKBIA NME2 NPAS4 NPNT NR0B1 NR4A1 NR4A2 PAM PARP9 PBDC1 PCSK1N PCSK2 PDK4 PDLIM2 PLPPR4 PLSCR1 PPA1 PPP1R3E PPY PRLR PSMB10 PSME1 PSME2 PTBP3 PTGFR PTP4A3 PTPRN2 RAB26 RASA4 RDX RGS11 RGS4 ROMO1 RPL12 RPL13 RPL19 RPL28 RPL35 RPL39 RPL8 RPLP1 RPS15 RPS19 RPS26 RPS28 RXYLT1 S100A11 SAMD11 SAT1 SCG5 SCGN SERF2 SEZ6L SH3BGRL3 SLC4A8 SLC7A2 SMIM32 SNRPG SOD2 SPRED3 SPTSSB SRP14 STAT1 STAT3 STXBP6 SYT16 TAGLN2 TAPBP TBL1X TENT5A TFPI TIMP1 TM4SF1 TMEM130 TMEM176A TMEM176B TMEM179B TMSB10 TMSB4X TNFRSF11B TNFRSF1A TSPAN7 TUBA1A TUBA1B UCN3 UQCRQ VAMP2 VGF VMP1 YWHAH ZFP36 ZKSCAN1

Column: NIHMS2113393-supplement-Data_S7.xlsx-Supplementary_Data_7-Unnamed_126
Genes (166): ABCA1 ANKRD28 ANXA1 AP2M1 ARPC1B AUP1 BTF3 CAMLG CAVIN1 CCDC85B CCNI CCSER2 CD63 CD99 CDC42EP1 COL12A1 COL14A1 COL18A1 COL1A1 COL1A2 COL5A1 COL6A2 COL6A3 CRTAP EEF1A1 EEF1D EEF2 EIF1 EIF3F EIF3L FAP FAU FEZ1 FHL1 FOXF2 GCG GPNMB HAPLN3 HEATR5A HEXA HSPA8 HSPB2 IER3 IFI6 IFRD2 IL32 INS ISG15 ITGA11 ITGB1BP1 JTB KRT10 KXD1 LAMP2 LAMTOR4 LAPTM4A LDHB LITAF LMNA LTBP2 LTBP4 MACROD1 MXRA8 NDUFB5 NHERF2 NIBAN1 NPM1 NR2F2 NREP NTM NUPR1 P3H3 P4HA3 PCBP2 PHGDH PLTP PLXDC2 PMP22 PPIA PPIC PRR16 PTEN RACK1 RELB RNF187 RNH1 RPL10 RPL10A RPL11 RPL13A RPL14 RPL15 RPL17 RPL18A RPL19 RPL21 RPL22 RPL23A RPL26 RPL27 RPL29 RPL3 RPL30 RPL32 RPL35A RPL37 RPL4 RPL41 RPL5 RPL6 RPL7 RPL7A RPL9 RPLP0 RPLP1 RPLP2 RPS10 RPS12 RPS13 RPS14 RPS15 RPS15A RPS16 RPS2 RPS23 RPS24 RPS25 RPS27 RPS27A RPS3 RPS3A RPS5 RPS6 RPS7 RPS8 RPS9 RPSA RTN2 RUNX2 RWDD1 SCG2 SCP2 SFRP2 SLC25A3 SLC25A5 SLC25A6 SLIT2 SMARCB1 SNX3 SOD2 SPARC SPON2 SRI STRN4 SUMO2 TCF21 THBS2 TMEM14C TMEM204 TNFAIP3 TPT1 TTR UQCRB UQCRH VIM ZNF469

Column: NIHMS2113393-supplement-Data_S7.xlsx-Supplementary_Data_7-Unnamed_133
Genes (37): C1QA C1QB C1QC C5AR1 CCL3 CCL3L1 CD1D CD4 EEF1G GIMAP4 HLA-DQA1 IFI44L IGSF6 IL4I1 IRF8 ISG15 KYNU LCP1 LSP1 LST1 MS4A7 MX1 MX2 NCF1 NCF2 OAS2 OAS3 OASL P2RY6 PCBP2 PLA2G7 RAB42 RGS1 RPL9 SDS TNFRSF1B TRPM2
